Gene lists read by software from the paper's tables and supplementary files (Rummagene). Names were converted to human gene symbols, whatever the organism studied; row order is not kept.

Genes (433): FABP9, CXCL16, CCR7, ARG1, ISG20, DUSP10, LY6E, CASQ1, MRC1, ETV7, REPS2, S100A4, CMTM8, BIRC3, PSMA2, COL13A1, CD163, IL7R, SNX10, RAB39B, SYTL2, APOBEC3A, SV2A, YPEL4, DUSP22, PSME2, SPATA18, RGS18, CYBB, SEPTIN4, ARHGEF38, GALNT18, ADAM19, KCNA10, SPINT2, ZNF334, PDE4B, SLC3A1, CD38, TEKT3, SLC27A5, AIM2, FGL2, CCL13, GSTP1, CCL20, IRF7, SCO2, KIAA1958, LILRB1, OR6K2, BAALC, PLA1A, TMEM97, SOCS3, DSP, IL12A, SLC25A48, FBXO6, SOX6, ITGAL, CXCL8, HSD11B1, ROBO3, MDM2, IL12B, KCNK6, P2RY13, SEC14L5, IGFBP4, CCL23, BCL2A1, TLR4, CYRIA, ZSCAN31, TAP1, CD80, OAS3, SAT1, TBX6, KIF17, PON2, SELENOP, EDA2R, PTGFRN, XRN1, MYOT, FANK1, BICRA, CLIC2, TYMP, CCL2, FAM216B, RSAD2, CCL4, DDX60, TMEM38A, CXCL11, COL11A2, NMNAT3, MS4A6A, CLEC4D, HERC6, WARS1, PLK2, SLC2A6, MUC1, IL1R1, LIMK2, MS4A6E, CCL18, AGRN, CRYBA1, ARC, PAG1, GALNT8, PANX3, SLC25A28, RCN1, P2RY11, OPTN, TNFSF10, IFI44L, PLAAT4, PTPRG, PDGFA, MTMR11, SAMD9L, CD70, CCL19, ANKRD22, HESX1, SP110, OTOF, HEXB, ITM2C, MTTP, CXCR4, PLCL1, SEMA6B, BEGAIN, FSCN1, MVB12B, OSBPL7, TNFRSF10C, MX2, CYB5R2, KANK3, VCL, CTSC, IL6, CHI3L2, CXCR2, CD1C, PARP14, HLA-DOB, GRTP1, HYKK, IL10, HLA-F, LAYN, IFIT2, EPHB2, EGR2, PFKFB3, IFI35, PALLD, CALB1, IFITM2, HNRNPLL, FHIT, LAMP3, LAP3, F11, CCL15, SHISA5, IFIT5, CD1A, SLC6A7, APOL2, EPGN, TLR2, VAMP5, IL2RA, OR2AT4, PPM1K, UBE2L6, USP18, PCNX1, SNTB1, CD1E, TGFBI, TPST2, ARHGEF28, F13A1, STAP1, SCUBE2, ENDOG, OSMR, SHPK, AMH, VCAN, MFNG, AK3, RDH12, GBP1, OAS2, IDO1, HS3ST2, RRS1, VEPH1, CCL24, FAM43A, PTGS2, ABCA10, STAT1, ADGRE1, IFI6, SHROOM4, OASL, CCL22, ADGRF3, DLEC1, ARFGEF3, PLSCR1, IRF4, TAP2, GCH1, RNF213, FAS, HS3ST1, CCL5, CES4A, CARD9, IL15RA, NFKBIZ, SOD2, OAS1, BATF2, TOR1B, FDXR, PML, CXCL10, SRA1, MFAP5, CCL3, ABCA5, ATF3, TNF, H2AC7, EPHX4, GADD45G, ZBP1, CD69, RTP4, CD79A, HOXB6, XAF1, PPP1R14A, MAPKAPK3, EIF2AK2, PAQR4, GBP5, CCL17, DTX3L, RASAL3, PTGS1, SLC38A6, TGFBR2, DHX58, CLIC6, FN1, LAG3, MS4A4A, HELZ2, TLR5, NAMPT, FOXQ1, PATL2, SULF2, RGPD1, HDX, APOL3, ISG15, IFIT3, IRF1, APOBEC3D, RNF222, PRKAR2B, PIM1, P2RY14, LPAR6, TRIM22, ACER2, LIPA, PLXNA2, GBP4, CXCL9, RHBDF2, TRIM69, PLAU, SGCB, TFAP2E, GUCY1A1, ESPNL, ADAM28, CNGA1, CA2, GATM, NPHP1, IFI44, DUSP6, PLEKHA4, CFB, FZD2, BZW2, HDGFL3, CCL14, CD36, CLEC7A, CDR2L, GRHL1, SPHK1, IFIH1, LGALS3BP, MAOA, PIK3R3, ZNF789, PDK2, PSD2, PNPLA7, MAF, STX11, SLC4A7, EPSTI1, IGF1, IFNB1, FAM3B, LTA4H, PELP1, MAP4K1, FPR2, ANKRD24, CD86, BST2, KLF4, CDKN1A, SLCO5A1, HNMT, FCRLB, TNFSF13B, GPR84, KRTCAP3, EMILIN2, IFI27, RIGI, ADD2, PDGFRL, SLC6A12, PFKP, TMIGD1, MORN3, IL36B, ITGB7, ARRB1, ACSS3, ALOX15, SLC22A15, SLAMF7, IL32, IFITM3, IFITM1, SLC31A2, CFAP70, CHN2, APOL1, APOL6, SLCO2B1, GBP2, FMO1, WFIKKN2, H3C4, CD302, SERPING1, MX1, SERPINI1, CD40, SLC7A5, GAS7, OR10AD1, IL15, LRRK2, ADK, RIPOR2, FAIM2, PZP, CD209, HOOK1, PSMB9, PTX3, YES1, CLEC10A, HERC5, STAT3, RAMP1, SMTNL1, CXCR1, CFAP263, GK, C1S, ACTA2, ZNF763, DCAF4L1, KCNS1, TMEM232, SLC7A13, JUP, IGF2BP3, INHBA, CRIP1, GPD1L, IL21R, PARP9, CERK, CCL8, CMPK2, TNFAIP6, EDN1, MSR1, HRH1, C1R, OR6N2, CLEC4A
Column: 41598_2017_5566_MOESM10_ESM.xlsx-HSAneg_6_dpi-Unnamed_1
Caption: HSApos and HSA-neg MØ at 6 dpi (Fig. S5C to F and Supplementary Table **S9**)  Table S9

Genes (985): NCR3LG1, CMTM8, LRATD2, EDN1, GPR84, TRIM61, COL11A2, TRIAP1, XAF1, SLC10A1, MRC1, TSPAN9, CCL18, PLIN4, DNAJB13, NXF3, CD36, ZFP57, CXCR1, SNX10, SLC31A2, PLK2, TGFBI, OR10AD1, DOC2A, ITM2C, SLC44A4, COL28A1, ACER2, PRKCE, MAOA, EGF, PFN4, RAG1, CYFIP2, OAS2, PLA2G6, HIVEP2, IL36B, BATF2, GPC1, HHIPL2, CERK, SCRIB, DNAH2, AIM2, BCL7A, HAP1, SLFN13, MAP2K3, IER2, GPR156, PTGFRN, TOM1L1, SPINT2, IL21R, APOBEC2, NEK5, ARHGEF37, AKR7L, OVOL1, ETS2, MIPOL1, CKB, GK, H2BC11, OR2AT4, SLC25A15, IER5, HES1, CMBL, ZAR1L, MAF, MAGEA8, ZFYVE9, CHRNA2, TKTL1, UGT3A1, HYKK, MTUS2, PLEKHA4, FDXR, TRIM22, PTPN23, KCNK12, ADORA1, OR52B6, THNSL2, C1QTNF7, MANSC1, RUNDC3B, MID2, MORC4, RNF144A, MMP21, TP53INP2, DUSP10, ZBP1, CXCL16, H1-6, GBP2, HSD17B3, LIF, PKD2L1, FLNC, DNASE1L3, LRRC28, CCDC116, TAMALIN, PIDD1, OMG, FSCN1, PAQR4, H3C4, CELSR2, FSIP2, COL5A2, CDC42EP3, ITGB7, MX2, LARGE1, SGCD, NAMPT, IL7, SLC25A47, FABP9, PARP14, ALB, SH2D4B, SCMH1, CASZ1, LBX2, APOL3, PACSIN3, CCDC74A, PDK4, PPM1K, SIGLEC12, APOBEC3D, GPRASP3, STX1B, SIGLEC10, H3C13, NKG7, PLEKHG7, POLG2, PSD2, ZFYVE28, FAM186B, ZNF782, RNF222, SLCO5A1, BZW2, KLC2, ADK, TNFSF15, GCNT3, PMAIP1, ARHGAP33, GCH1, FAS, ACSM3, GREB1, RNF122, SLC60A1, SLC9A2, TLR10, PTX3, LTA4H, GADD45A, TNFRSF10B, ANKRD24, CDH26, SRRM2, ENDOU, RRAD, PRKG1, IL34, FAM43A, CASQ1, SLC3A1, HAVCR1, BOC, ROBO3, SRSF12, H2AJ, TAS2R39, INSL6, KLHL15, TYMP, MS4A6A, MGLL, SHPK, CD5L, WARS1, CD1C, GGT7, FOSB, MBD6, GUCY1A1, EMILIN2, SHISA9, PSME2, GSTP1, CD1E, TTC39B, STX11, H2AC25, MFNG, ADAT2, PTGS1, DENND1C, IL1R1, DYNLT4, GARIN4, USP18, ASTN2, SHISA5, COL5A3, FAM3B, ZHX2, FYCO1, DNAH6, HEATR4, HSPA2, KANK3, TEAD1, COL4A6, MDM2, FOXQ1, ABCA9, TRPV5, SPATA18, MAP3K10, METTL24, SHC4, TRIM9, ZCCHC14, IFIT3, CD79B, MSI2, ICOSLG, SEMA6B, PLSCR1, ADCY9, TGFB3, COX4I2, EID3, POM121C, METAP1D, KRT18, P2RY12, CDNF, CLEC4D, PSMA2, ALK, NUDT8, IDO1, RANBP17, RDH12, IL15, OCIAD2, TCF7L2, ADA, SLAMF7, KCNMB2, CD86, OAS1, CSRNP1, ADRB2, PZP, TMEM106C, IFIH1, ACOT11, DOCK9, FAHD2B, GGT6, PLEKHM1, CTSC, ARHGEF35, CEP170B, PLAU, CLIC6, PIM1, NEURL3, DYNLT2B, PRSS22, TTC21A, CDKL1, CFAP263, PDGFA, EPHB2, CCL14, RAVER2, CPLANE2, ACTA2, VCAN, LRRC18, DUSP6, FAM216B, CFP, HSPA4L, FRMPD2, CCL24, ERVFRD-1, RIPOR2, CYRIA, MYH10, PHC1, DPYSL3, RAB3IL1, CD69, SLC6A12, CCL19, EGR1, CASP5, P2RY14, NFKBIZ, SPNS1, GIPC2, CDH13, SYNM, RRS1, WNT16, UST, NMNAT3, AMMECR1, SLC7A5, CCL22, CNGA1, ETV7, CALB1, CCSER1, CFB, MDC1, IL12A, CIMIP2A, COL7A1, P2RY11, SERINC2, HESX1, OAS3, SCO2, DNAJA4, GNAL, SORBS1, B3GNT5, RIMS3, KIAA1671, MERTK, CRYBA1, GBP4, REPS2, FGL2, TGFA, TDRKH, DNAH12, SNTA1, PLXNA2, SLC4A7, APOL6, CD79A, ATP10B, UPP1, OR6K6, RNF213, CCL5, SRA1, ADGRF3, GAS6, OR6V1, CD1A, DNAI3, GADD45B, IL6, ABHD16B, PLA1A, BMP7, SLC41A1, MSH4, GDPD5, LIPG, PAG1, SIPA1L2, EPGN, SDSL, SACK1G, RCN1, CDKN1A, YAP1, OR6N1, H2BC21, BTG4, MAPKAPK3, DGKG, NPM2, MLLT11, P2RY13, USP31, HLA-F, ZNRF3, CCL2, GALNT18, RIC3, DUSP22, CLEC7A, IGFBP4, DBNDD1, MED12L, CA12, PPME1, CHN2, PLCL1, PRKAR2B, IFI35, CCL7, IFIT2, LAMB3, GRIP2, MSR1, CACNB1, RSAD2, TMIGD1, MYO7B, ATF3, EPSTI1, SPTBN5, LRCH2, AK3, TMEM26, KLF4, SEC14L5, TTPAL, TRIM69, IL1RAP, ARG1, CARD9, TIAM2, MMACHC, H2BC5, GRM2, KIAA0319, TOR1B, HABP4, NPFF, INSYN2A, TMEM255B, ADGRD1, SCN10A, TNNT3, MVB12B, ZMIZ1, CCL17, RBM14, EHBP1, GIMAP6, HIC1, HOXB6, IL10, WHRN, CALHM6, ABTB2, C1R, LTF, APOL1, DDB2, ZDBF2, NOX4, CD163, ZNF507, OSMR, CD80, ZNF793, VANGL1, TRIM14, ULBP1, UBE2L6, PTGS2, LAYN, STON2, PIGR, MDK, CASR, CACNB3, GPD1L, EIF2AK2, ANKRD22, GALNT8, IQCN, APOL2, TNFAIP6, ZDHHC11, MFAP3L, GSTA4, TRMT9B, SLFN12L, NFE2L3, SLC6A13, KCNK6, CNNM2, SPACA3, LYPD1, CCR7, CXCL8, ANKDD1A, PEX11A, IGSF10, ARMCX4, COL4A4, TMEM232, COL9A1, SOCS3, SEC61A2, ELL3, H2AC8, PTPRG, SASH1, IRF7, S100Z, RASAL3, ANKRD13B, SH3D19, LIPH, ZNF442, ITGA9, GPA33, IRF4, LAG3, PHLDA1, NR1D1, GJC3, CD209, PRAG1, ELK3, MUC20, TMEM97, EPHX4, EPHA2, PPP1R14A, CIC, RIPOR3, CHN1, CMPK2, PDGFRL, ERBB4, DSP, AGRN, PALMD, NFASC, APBB1IP, GP6, C2CD3, PGM1, FFAR2, HUNK, DNAJB4, MYRIP, VEPH1, MUC1, P4HA2, PALLD, TANC1, DLEC1, SPARCL1, MAP4K4, CAMK1G, HNRNPLL, FZD6, CD70, MPEG1, CNKSR3, CXCL9, PTPRU, ZNF774, RUBCN, SCUBE1, PRR5L, PYGM, AMOTL2, MTBP, ANGPTL2, CCL8, NRG4, DEUP1, MAP4K1, DYNC1I1, ASTL, CCL15, OTUD1, CCDC167, SCUBE3, SYT12, NREP, ALOX5, CXCL10, FZD2, LAMP3, GRAMD2B, MANEAL, NMRK2, RAB39B, SWT1, PFKP, SP110, MTTP, HELZ2, HSD11B1, SLC22A15, MTMR11, ZNF280B, WDR17, MYLIP, CCN4, ATP2A1, NUP210L, FOSL1, TNFRSF10A, FN1, CLIC2, CCL23, ENDOD1, S100A4, AEN, OPTN, YES1, IL1A, XRN1, PARP9, PKDREJ, GSTO2, IFITM1, PLEKHA6, ZNF221, ABCA10, ABCA3, WDR74, KCNA2, LRRK2, FZD3, PIK3R3, PLAAT3, CHERP, SEMA4D, SHCBP1L, FOXD4L1, POLH, LYNX1, RARG, TGFBR3, CEACAM3, FBXO6, CXCR2, TIGD2, ADH6, BAG3, SLC41A3, CCL4, DGKA, SHE, ESRRB, KRTCAP3, FBXL22, ZNF311, VSTM4, SYTL2, PDE4B, EPPK1, MTCP1, KLHL29, TNK2, F11, TUFT1, FSD2, HEXB, CXCL11, STAT1, LLGL2, ADAM19, PATL2, FRZB, SNTB1, STAT3, SLCO2B1, SLC36A3, ARRB1, LRRC8E, CA2, CLEC2D, SOWAHA, IRF1, FAM81A, DCAF4L1, AQP5, FCRLB, GRIN2C, TFAP2E, MAGI3, AXL, ATP10A, BST2, B4GALT5, IRAK2, CEP112, SAMD9L, ATP8B2, PFKFB3, CRACR2B, ITGA4, H2AC11, TULP2, GFRA1, NYNRIN, ZNF496, CMYA5, CXCL17, MADD, H2AC12, ULBP2, FUT2, OXTR, ZNF135, IFI44L, PARD3B, AKAP3, F13A1, SLC2A6, RASGRF2, MYO1G, CD163L1, APOBEC3H, EXT1, MBOAT7, GDF9, TRIM55, NUTM2D, CYP4A22, SLC39A14, GDA, THBD, TPST2, VAMP5, C1RL, CHST10, CDR2L, HTR1F, MX1, IL2RA, ARC, TMEM45A, PON2, IFRD1, PRDM7, RBM11, EGR2, HNMT, SV2C, SELENOP, PRKD2, CD38, TAP1, ISG15, SEMA4F, TSHR, GJA5, SLC7A13, ZFPM1, IFNB1, SYN2, TMEM154, RALGPS1, ZNF439, OR6K3, RAB11FIP5, TLR5, MAP3K19, SLC38A6, ZNF90, ASB15, BANK1, APOBR, LPAR6, TMEM150C, ADAMTSL4, PHACTR4, LIPA, CHI3L2, OSBPL7, TSPAN13, ESR2, RGS18, LILRB1, CFAP70, ZNF596, IFI44, HSPA1B, TRIM66, ZNF789, GAMT, GBP5, VWCE, GRIP1, IFITM10, SLC6A8, OLR1, TNF, HERC5, HIP1R, ZSCAN31, CLEC10A, IL12B, GAS7, WEE1, SERPINI1, RHBDF2, SPTA1, KCNA3, SNCAIP, TTC39A, PPM1D, SLX4, HERC6, CERKL, SUSD4, NIPSNAP3B, CHMP4C, F5, LOXL4, HDGFL3, SLC24A2, TLR4, BOLA1, PLEKHG2, TMEM38A, PLXDC1, KCNS1, SPHK1, SULF2, SGCB, RAMP1, ARHGAP42, IGFN1, MYOT, CXCR4, ALOX15, GADD45G, HRH1, CD302, CRIP1, IL7R, MYO5B, JAM2, SLC26A7, PGGHG, ABCA5, ZNF165, PLAAT4, VCL, SLC36A2, ZNF843, DDX60, NPRL3, CD40, ANKRD33B, OSBPL10, HS3ST2, FBXO44, HLA-DOB, SERPING1, HES4, SOD2, LRP2BP, LAMA5, SV2A, GRHL1, CXCL2, GDF15, IRAG2, GIPC3, BCL2A1, IL36RN, CCL3, MS4A6E, GCNT4, EDA2R, SEMA6A, SLCO6A1, SLC6A20, HS3ST1, TPPP3, SRGAP3, TSPYL2, TNFSF9, MS4A4A, TSPOAP1, LIMK2, CARNS1, IL32, PDE2A, MFAP5, IGF1, PHACTR1, IFI6, PSMB9, C1QB, TNFRSF9, IFI27, GNAO1, LVRN, SESN2, HSH2D, HGFAC, RORA, IFITM2, IL15RA, ITGAL, GBP1, CLEC4A, H2BC18, CAVIN4, TLR2, ST6GAL2, HSPB3, TNFRSF10C, ADAM30, KEL, ZNF433, ATP13A2, ISG20, ZNF334, CCDC163, RLBP1, COL6A3, ZNF337, FBLIM1, OASL, UNC45B, PPP1R15A, ADAM28, DLG5, STRC, QRICH2, TNFSF10, CCL20, PCNX1, ENTPD5, RUNX3, DCT, CDC42BPG, SAT1, LRP6, APOBEC3A, FPR2, ARFGEF3, PPL, ESPNL, KLB, FBXO39, CYBB, CRB1, ABCG2, C1S, OR1K1, ESYT3, EFNA1, BIRC3, CCL13, RIGI, SULT1C3, NOTCH4, TGFBR2, GATM, LIMCH1, LAPTM4B, PELP1, OR10A4, LPCAT1, INHBA, CREB5, SLC17A8, LMOD2, GKAP1, LEKR1, SLC25A28, MPL, MAMDC2
Column: 41598_2017_5566_MOESM10_ESM.xlsx-HSApos_6_dpi-Unnamed_1
Caption: HSApos and HSA-neg MØ at 6 dpi (Fig. S5C to F and Supplementary Table **S9**)  Table S9

Genes (590): TNFRSF10C, CPS1, BIRC5, MUSK, CCNA2, SNCAIP, RASAL3, CES4A, RSAD2, RND3, BAALC, TMEM106A, CALB1, VWA3A, TNFRSF9, ABCG2, PAWR, COLEC12, RGPD1, RGSL1, AMH, H2BC26, SLC27A5, PTX3, PTPRN2, SPTLC3, GABRA4, CCDC167, CASZ1, ALCAM, SYTL1, OR2AT4, MCM10, TGFBR3, OTOF, TIPE3, PTPRG, SLIT3, SPINT2, ACER2, ITGB8, HERC5, CD5L, H1-2, IRF7, GDPD5, FAM43A, SULF2, ITGAD, RBP7, FILIP1L, TAP2, CAVIN1, POGLUT1, ANGPT4, ACP2, FBXO24, IL7R, PDK2, GPN3, GPR84, FCRL2, IFI27, KIF11, CLIC6, JADE3, PIMREG, ABLIM1, CD70, TMOD2, PAX6, DSP, TAP1, DNAJC30, CXCR2, NOP16, TEX101, LGALS9C, CD1E, IFI35, CKS1B, CFAP70, SV2A, MCM4, CDKN1C, JUP, PKIA, TCAF2, ARHGEF28, IL18R1, ORC1, KIFC1, CD69, TMEM216, DCAF4L1, SLC40A1, FHIT, PCLAF, ZSCAN31, DYNLT2B, ZNF367, SLC25A48, LIF, SEMA6B, OSMR, TMEM232, H2AX, FGF7, THNSL1, KYAT1, XAF1, ZNF334, CUBN, SCG5, CRELD2, S1PR3, MSC, NDC80, EXO1, H3C4, KCNIP2, UNC13A, IFI6, C1S, RIGI, SORBS2, NHERF4, GREM1, SERPINI1, CD209, KCNIP1, TMIGD1, PIWIL2, CADM1, PDZRN4, H2AC7, CDC6, CYP19A1, BATF2, SLC27A4, CCNB3, ANKRD24, TTC39B, RAB36, PPFIA4, EDNRB, HESX1, ACTG1, FN3K, CLEC6A, UNC13C, IFITM3, RTL8A, ENDOD1, HELLS, KLHL13, GPC3, PARP14, AURKB, ARHGEF38, CNGA1, CDKN1A, H1-4, FGFBP3, SERPING1, KRTAP5-9, ALDH1A2, TRIM22, EPHB2, NEK2, NTN4, DLGAP5, S100Z, FMO1, MYBL2, USP18, SERPINE2, MYO7A, H3C7, TOMM20L, ITPRID1, NOD2, F11, H3C2, IFIT5, SEMA5A, RHCG, LILRB1, TNC, PLCL1, ACTA2, ALDH18A1, H3C8, ARG1, BICRA, ZNF341, SLC12A8, LTBP2, FOSB, FXYD7, CCL22, FOXO3B, ACOT6, CD180, DLEC1, B9D2, IKZF4, SPP1, KIF14, HMMR, STAB1, ISG15, IFIT2, HNRNPLL, CNGB1, CCNB1IP1, PLSCR1, ADAT2, MUC12, EFR3B, CLSPN, TFAP2E, OLFML2B, TMEM8B, VEPH1, EPHX4, TRIM10, LIMA1, SNAI1, SEMA3A, MTTP, SRPX2, DDX43, FAM216B, CMPK2, SLC35G5, ADGRE1, HMOX1, LARGE1, ADAM32, H1-0, ELOVL2, CRYBA1, EDA2R, AGRN, PCDHGC3, JAKMIP2, ISG20, ADGRF3, EPGN, ABCG1, SGCB, MPEG1, PLXNA2, GCAT, LY6E, TAS2R46, FABP9, HEY1, EMILIN1, MX1, N4BP3, ITGB7, PSMB9, CENPK, CXCL11, TBX6, COL11A2, PECR, RNF213, ADAMTSL3, TRDMT1, CASQ1, LINGO1, MACF1, BOP1, IL21R, RTKN2, GRTP1, PZP, PBK, PLOD2, RTN1, SEMA4B, DHX58, GRHL1, ALDOC, MATCAP1, RTP4, NUPR1, MX2, SPC24, BEX2, SLC7A11, P2RX6, HS3ST2, IFITM2, TNFSF13B, STAP1, PLK2, FANK1, CPNE2, MYO7B, GBP1, KIF4A, NEK3, MAP9, ZP3, PLEKHA4, MLLT11, FREM1, ASPM, HBD, OASL, EIF2AK2, PSD2, SHISA5, MKNK2, AMER1, DDX60, WDR88, ZBP1, GALNT18, LAPTM4B, SLC6A7, DYNLRB2, KITLG, NUF2, COL5A3, TPD52L1, ZNF763, ARC, FGF13, GJA5, IL36B, GARIN4, TEKT3, KLHL26, CYP7A1, OR6K2, KCNA10, HOOK1, TREM1, ENPP3, IDO1, LAP3, PRC1, LYNX1, MYPN, CACNB3, DTX3L, MSMO1, IPCEF1, IFIT3, PTGFRN, SPATA18, TDRKH, SLC12A5, SLC7A13, IL16, MFAP5, CGNL1, EPS8L2, DCLK1, DHRS13, SLC4A5, TMEM45A, MDM2, SLC3A1, PPM1K, PLA2G4A, STAT1, KIF21A, GLDN, ENDOG, MTMR11, ACSS3, H1-5, KIF20A, SUSD4, BMP2, KIF2C, CLEC1A, LGI2, XDH, PARP9, ME1, TSNARE1, NPHP1, SLC9A2, PPIL6, BEGAIN, HERC6, CLEC5A, FAIM2, VIT, ZNF704, STARD4, MVB12B, H1-1, APOBEC3D, RBP2, HOXB6, IL15RA, YPEL4, YES1, NFIB, SEMA5B, TMEM38A, RGS22, RDH12, IL36RN, CWH43, ESCO2, TPGS1, DOK5, IGF2BP3, SOX6, OR6N2, TCF19, LGALS3BP, SLC35G1, SLC34A2, FLG2, AK8, DDIT4L, SYTL2, OAS2, GALNT8, CEP55, C5AR2, TIPIN, DNAJC5B, TGFBI, BST2, TAFA4, SELENOP, GBP5, EFNA1, SCUBE2, ZNF90, HLA-DOB, PANX3, CXCL10, MS4A6E, OR10AD1, PTP4A3, RAB39B, P2RY11, KRTCAP3, CD79A, INO80C, TUBA4A, FERMT2, TSPAN12, OAS1, TGM3, FBXO6, SORCS1, PRSS36, ADD2, HSD11B1, OR2AE1, SCD5, EPSTI1, MYLK4, GSG1, IRF4, COL22A1, E2F2, CKAP2L, ANLN, ZMAT5, MND1, SYPL2, PRR5L, FDXR, MYOT, ARFGEF3, WFIKKN2, AIM2, MANF, XXYLT1, PHACTR1, SAMD9L, SSTR2, COL13A1, CENPU, TOP2A, OAS3, FLRT3, CFB, PCED1B, IFI44, LARP6, PNPLA7, HYKK, SHROOM4, ARHGAP42, TCEA1, CENPF, PCSK6, ATXN7L2, COL23A1, FAM3B, KIF17, TMEM134, H3C3, KLF4, CIT, H3C11, FCRLB, ATAD3B, CD1A, SP110, LRP8, DGKI, DTL, KCNS1, AASS, SCN9A, CCDC102B, RPAP1, RNF222, HDGFL3, CASS4, APOBEC3A, TNFSF15, CYB5R2, ADAMTS15, LIME1, H4C3, TOR1B, ACOX2, LAYN, PIK3R3, MRO, SQLE, SACK1D, CFAP263, MMP12, CDKL1, SRCIN1, ZNF560, POGLUT3, PDGFRL, KANK3, CCNE2, ABCA10, CCL8, ABCA5, ROBO3, PRSS23, FAM111B, PFKM, HDX, MCM7, PML, GSDMB, PLAAT4, CDC42EP4, MORN3, ACOT11, POLQ, IFNB1, BUB1B, MORC4, PLIN4, PPM1E, KIAA1958, NIM1K, C1R, IFIH1, PLCB1, TNFSF10, TPM2, IFI44L, SRD5A2, PATL2, GCH1, FCRLA, SMTNL1, VWA5B2, MYO1B, NT5DC2, SLC22A16, GBP4, LYPD5, HELZ2, TESMIN
Column: 41598_2017_5566_MOESM4_ESM.xlsx-HSAneg-Unnamed_1
Caption: following tool: http://bioinformatics.psb.ugent.be/webtools/Venn/. The complete list of DEGs is supplied in the Supplementary Table **S3**  Table S3

Genes (100): ZEB1, MEF2A, PAX5, GATA3, HOXA3, IRF1, IKZF1, EGR4, TCF3, GATA1, AHR, STAT5A, PAX6, EGR3, HSF2, SREBF1, PATZ1, FOXO1, CCDC6, FOXA2, GATA2, MYOD1, MZF1, PPARA, BACH2, FOXI1, HLF, NFIL3, STAT1, ZIC2, ZBTB6, STAT5B, RUNX1, CDC5L, PAX2, HNF4A, CREB1, CEBPA, ATF6, HMX1, SRF, IRF2, JUN, EN1, MECOM, TP53, HNF1A, DDIT3, NF1, ARNT, FOXD3, POU6F1, MAX, PAX4, ELK1, NFE2, FOXD1, SRY, PAX3, CEBPB, PLXNA2, FOXF2, MSX1, BACH1, BPTF, VSX2, FOXO4, ARID5B, MYCN, KLF12, PBX1, RREB1, FOXC1, XBP1, MYB, NKX3-1, LHX3, SOX9, NR6A1, PPARG, SOX5, ZIC3, STAT3, GATA6, FOXL1, ZIC1, POU3F2, HSF1, SOAT1, TBP, MEIS1, RFX1, GFI1, FOXO3, FOXQ1, REPIN1, REST, NFE2L1, YY1, FOXJ2
Column: 41598_2017_5566_MOESM8_ESM.xlsx-HSApos_36_hpi-Term
Caption: HSApos and HSAneg MØ but only at 6 dpi (Fig. S5A and Supplementary Table **S7**)  Table S7

Genes (74): EGR2, ATF6, PPARA, NR6A1, FOXJ2, YY1, MEIS1, FOXD1, TCF3, HNF4A, FOXQ1, NKX3-1, PPARG, FOXO4, PAX4, STAT5B, GATA3, GATA6, SOX9, EN1, ARID5B, LHX3, STAT5A, STAT1, SOX5, CEBPA, FOXA2, FOXO3, POU6F1, PAX2, IKZF1, MECOM, NF1, FOXI1, SRY, HSF1, BPTF, HNF1A, IRF2, REPIN1, PLXNA2, RUNX1, PBX1, CEBPB, IRF1, REST, POU3F2, JUN, HMX1, IRF7, HOXA3, PAX6, SREBF1, FOXF2, MYB, STAT3, SOAT1, NFE2L1, NFE2, GFI1, RFX1, FOXL1, HLF, TBP, CDC5L, ZIC3, MEF2A, SRF, CCDC6, HSF2, FOXO1, MSX1, BACH2, BACH1
Column: 41598_2017_5566_MOESM8_ESM.xlsx-HSApos_6_dpi-Term
Caption: HSApos and HSAneg MØ but only at 6 dpi (Fig. S5A and Supplementary Table **S7**)  Table S7

Genes (57): PPARG, CEBPA, GATA3, EN1, ATF6, JUN, HOXA3, NFE2, NFE2L1, LHX3, PAX6, PLXNA2, BACH1, SREBF1, CREB1, MECOM, VSX2, CDC5L, HSF1, PAX2, BACH2, REST, POU6F1, NKX3-1, STAT3, RREB1, TCF3, GFI1, STAT1, REPIN1, FOXF2, FOXA2, CCDC6, MSX1, MZF1, TP53, HSF2, NF1, BPTF, ZEB1, SRY, NR6A1, KLF12, SRF, MEIS1, POU3F2, STAT5B, XBP1, FOXL1, SOX9, FOXO4, ZBTB6, STAT5A, FOXO3, CEBPB, FOXD1, MEF2A
Column: 41598_2017_5566_MOESM8_ESM.xlsx-HSAneg_36_hpi-Term
Caption: HSApos and HSAneg MØ but only at 6 dpi (Fig. S5A and Supplementary Table **S7**)  Table S7

Genes (102): ZEB1, EGR3, SOX5, IRF1, RUNX1, ZBTB6, PPARG, EN1, ZIC2, STAT5A, PATZ1, TBP, KLF12, VSX2, HLF, SRF, REST, FOXO3, HMX1, PLXNA2, GFI1, GATA6, EGR4, FOXO1, AHR, LHX3, TCF3, PAX5, CREB1, ZIC3, MYCN, PAX3, HNF4A, PAX4, IRF2, POU3F2, GATA1, MSX1, HOXA3, FOXI1, PPARA, MZF1, GATA3, FOXF2, RFX1, BPTF, HNF1A, SRY, STAT5B, CEBPB, HSF2, ZIC1, CDC5L, FOXD1, EGR2, NKX3-1, FOXL1, FOXC1, NFIL3, DDIT3, MAX, POU6F1, IRF7, CCDC6, XBP1, STAT1, ATF6, FOXA2, PBX1, STAT3, PAX2, FOXJ2, MECOM, YY1, PAX6, ARNT, HSF1, REPIN1, NF1, MYB, MEIS1, NFE2L1, ELK1, SOAT1, RREB1, IKZF1, MYOD1, BACH2, TP53, BACH1, FOXO4, NR6A1, CEBPA, FOXQ1, SREBF1, SOX9, MEF2A, GATA2, ARID5B, NFE2, FOXD3, JUN
Column: 41598_2017_5566_MOESM8_ESM.xlsx-Venn_Analysis-Unnamed_1
Caption: HSApos and HSAneg MØ but only at 6 dpi (Fig. S5A and Supplementary Table **S7**)  Table S7

Paper: PMC5507862 (part 4 of 4)
